Paper: PMC11970746
Gene lists read by software from the paper's tables and supplementary files (Rummagene). Names were converted to human gene symbols, whatever the organism studied; row order is not kept.

Column: KCBT_26_2458820.nxml-Table_1-GENE
Genes (36): RNF186 MAP3K5 EIF2S1 XBP1 MANF DDIT3 SESN2 DNAJC3 VCP QRICH1 ATF6 ATF4 MBTPS2 TMED4 P4HB TNFRSF10B ATF6B CREB3 ERN1 DNAJC10 ATF3 HERPUD1 HSPA5 CASP3 CALR TP53 DDRGK1 MAPK8 HSP90B1 BCL2 NFE2L2 PPP1R15A CEBPB SCAMP5 CASP4 EIF2AK3

Column: KCBT_26_2458820.nxml-Table_1-GENE_1
Genes (36): TRIB3 PTPN1 FICD CASP8 DERL3 DERL2 EIF2AK2 PDIA3 NLRP3 MBTPS1 JUN BAX CREB3L1 CREB3L3 EIF4G1 RNF183 PPP1CA TMBIM6 WFS1 CCL2 TMEM117 NUPR1 HMGB1 DNAJB9 PRNP TRAF2 DNAJB11 SLC39A14 RTN3 DERL1 TMEM214 DDX3X CASP9 SIRT1 PPP1CC HYOU1

Column: KCBT_26_2458820.nxml-Table_1-GENE_2
Genes (35): MTOR BOK TGFB1 CCDC88B HERPUD2 CLU PARP1 TLR4 TXNDC12 OS9 SIGMAR1 ATP2A3 UMOD ERP29 CDK5RAP3 AIFM1 ASNS AKT1 PDIA4 CYCS SEL1L UBA5 BCL2L11 SERPINA1 UFM1 CANX SREBF1 CREB3L2 NCK1 GSK3B PPP1CB ATP2A2 TMEM33 CASP7 SGPP2

Column: KCBT_26_2458820.nxml-Table_2-GENE
Genes (110): SLC13A3 ANXA10 CBLIF SLC35D3 LY6G6F-LY6G6D CA8 TFF1 CPNE7 NALF2 SHISA9 SPINK4 PCSK1 XKR9 BRSK2 TNNC2 SLC18A1 FAM177B ASPNAT PCSK1N KIFC2 ISM2 CTSE CXCL8 OLFM4 SMTNL2 CXCL5 HEPACAM2 CACNG4 TH SDR16C5 FAM169A GAL REG1B GDF10 B3GNT6 CAPS GNG4 NOTUM KLK12 RASL10B SLC30A2 WNT11 SLC22A31 ELF5 HSPB6 ABCA12 HSPA4L WIF1 FCGBP COMP DRD2 DLX3 C6orf15 F7 TRIM54 SLC6A4 CYP2W1 MUC2 REP15 KLRG2 SLC16A7 IL1B SERPINA1 CLCA1 IL1A CHST13 GABRP AGBL4 RAB27B ATOH1 URAD PIGR SLC4A4 REG4 LYZ CLCA2 KCNT1 VGF PRAC1 CLDN18 PLA2G12B TFF2 REG3A RNF208 MAP7D2 GALNTL6 B4GALNT4 PRDM13 NKD2 SLC38A3 CLDN9 TRPA1 SLITRK6 CAMKV FER1L6 LY6G6D PABPC1L L1TD1 SULT1C3 CCDC60 DMBT1 ZBTB7C IGF2 CEL TCN1 NRXN2 MAGEB17 ASCL2 REG1A PADI3

Column: KCBT_26_2458820.nxml-Table_6-Transcription_factor
Genes (17): WDR5 EP300 VEZF1 FLI1 ERG E2F1 MAZ ZNF384 SPI1 HDAC1 FOXA1 ELF1 TFAP2C SMARCA4 NR2F2 EGR1 ETS1

Column: KCBT_26_2458820.nxml-Table_6-Transcription_factor_1
Genes (17): TFAP2C E2F8 STAG1 CTCF MAX TFAP2A SMARCA4 ELF1 GABPA NRF1 ZBTB7A ETV1 BRD4 USF1 ERG E2F1 ETS1

Column: KCBT_26_2458820.nxml-Table_9-Characteristics; KCBT_A_2458820_SM6137.docx-0-Unnamed_0
Genes (7): CLU TRAF2 MANF BOK ATF4 DDIT3 ASNS
